Source: Rummagene, which extracts columns of genes from supplementary tables. Genes are given as human symbols even where the study used another organism, and not in the table's order.

Genes (13): ASPM AURKA CCNB2 CDKN3 GAPDH KPNA1 MELK NCAPG NUSAP1 PRC1 TOP2A ZBTB41 ZNF148
Column: ott-11-1861.nxml--Gene_ID
Caption: calculated using the comparative Ct (2−ΔΔCT) method. Primers used for amplification are presented in **Table 1**  Primers for target genesASPMReverseAURKACCNB2CDKN3MELKNCAPGNUSAP1PRC1TOP2AZBTB41ZNF148KPNA1GAPDH

Paper: PMC5894727
